Paper: PMC10164759 (part 3 of 4)
Gene lists read by software from the paper's tables and supplementary files (Rummagene). Names were converted to human gene symbols, whatever the organism studied; row order is not kept.

Column: mmc1.xlsx-Sheet1-gene
Genes (2157): MZB1, RASSF4, H2AZ1, SPATS2, ITPR2, ANXA5, GK, TES, RPL34, NRP1, BLOC1S6, SSBP1, CDK15, LDLR, SPRR1B, HLTF, FLNA, MRC2, SRSF2, ADCYAP1, IKZF3, TOB2, TFAP2A, RPL10, IL7R, RIPK4, TREM2, TIE1, SLC34A2, TPSAB1, TERF2IP, MYO1F, PDCD4, SELENOP, EVPL, CD9, RPS6KA2, IRS2, ITM2B, MT-CO2, SFPQ, HCK, DUOXA1, FGFBP1, SERTAD2, UBAP1, HADHA, ARMH1, NHSL2, MCAM, ASPM, LILRB4, KRT7, RPS11, PFN1, YPEL5, PIM1, KYNU, ABI3, P4HB, LRRFIP1, ALOX5AP, YY1, DBI, TAX1BP1, ZCRB1, HNRNPH1, UACA, NOSTRIN, CKAP4, NPC2, ANXA2, KMT2C, SH3BP5, CYSTM1, BZW1, BMAL2, DEFB1, UTRN, ING2, SPCS1, MCL1, MAP4, PHACTR2, ECE1, PRKCSH, SSR3, MAP3K13, MRPL47, SERPINB13, GSTO1, EIF5A, BEX3, SELENOW, DDX3X, ODF2L, COL8A1, SERPING1, TUBB4B, PDLIM1, TP53BP2, DAZAP2, LAIR1, UBA52, SCAF11, TGOLN2, APLP2, SNX2, NFE2L1, GZMB, LAX1, PDGFRB, BST2, CTSZ, ITGA2B, CCL20, CKS2, PRDX4, ATP1B1, COL1A1, MRPS12, TACSTD2, ELF3, HSP90AB1, PRSS3, TSPAN4, NDUFC1, CD99, NFE2L2, CDK2AP2, TNFSF13B, PBXIP1, CIRBP, SPPL2A, RHCG, C1orf54, RHOA, NHERF2, SRSF7, SERPINA1, SLC6A8, RPS3, NNMT, SAA2, ETS1, DNAJB1, ATP5MC2, RB1CC1, TMPRSS4, IL1R1, RGS5, APOBEC3G, PTMS, LGALS7B, FOXQ1, KCNK1, MSN, AKNA, KIT, RHOQ, MGST3, NDUFB2, RPL9, IL2RB, RSAD2, SERPINB3, CHCHD2, NR4A1, RIMKLB, DNAJC8, KLF2, RBM47, PMAIP1, CD28, ABHD2, CD4, BAG3, DSC3, SEPTIN9, KIAA1143, ID2, PTP4A2, HSD17B12, COL18A1, RPS18, HLA-B, CD83, BRK1, TAB2, BEST1, FPR3, JUND, APLNR, GSTK1, ARPC1B, RHOC, CEBPD, LTC4S, EFHD2, BMP2K, RIF1, ABRACL, ZFAND5, ABCC5, SRSF10, SIGLEC10, HSPA6, PIM3, RPS25, CSTA, RCN3, MT-ATP8, ZRANB2, NR2F2, HNRNPA1, BLOC1S1, SDC2, ID1, EPCAM, SNRPG, SAMHD1, PPIG, SSR4, SULF1, ODAM, PPIB, SAMD9, MMP10, TOB1, PRNP, NUCB2, LUM, SERINC1, TNFRSF18, RGS19, FCGRT, BHLHE40, AKAP12, PPP3CA, SOD1, NCKAP1L, CNN2, FAM162A, PCMTD1, CALM3, RPS20, CREBRF, APOC1, AKAP9, ENAH, ARLN, SEC62, PIK3C2A, PFDN1, RAMP2, SOX9, TPP1, TRIR, LY6D, PABPC1, ANP32E, FAM107B, PLEKHF2, MRC1, BACE2, CP, LEPROT, SLC16A3, CTNND1, CCNL2, ARF4, SUMO2, TCF4, JAML, EXT1, ATRX, LGMN, GRAP2, C1QB, CDCP1, FLT1, FCGR2B, RNF13, FABP5, AP2S1, HDGFL3, VAMP5, XAF1, SH2D2A, KLF9, DSTN, PPP1R18, LAMB2, BTG2, TLN1, SLC7A5, NUMA1, CTSS, PLAUR, CXXC5, ID3, RPL19, MT-ND4L, SERP1, PHLDB2, BFAR, CREM, SFT2D2, COX7A1, CCNI, ITGB2, GADD45GIP1, CBR1, AP2B1, ANXA1, RPLP2, KLF3, BNIP3L, JPT1, TIMP3, PELI1, NDUFB5, CNOT6L, LCP2, CAST, KTN1, AREG, SRRM2, PKP1, TUBB, LAMC1, KRT19, ATP5PB, TAF7, SKAP1, GIPC1, WDR26, IL1B, NECTIN2, LMO4, PRSS23, HMGN3, GMDS, RNASE6, MFAP4, CLDND1, CDV3, H3-3A, CXCL13, LIMA1, MYL6, TMEM147, GADD45A, ALOX5, AKAP13, SH3PXD2A, NAMPT, IER2, BMPR2, INHBA, ARRB2, PCBP1, CD3D, SLC8A1, ATP5F1B, MSR1, HMGN1, FCGR2A, ATP5IF1, CPA3, GRB2, C8orf33, COL17A1, LCK, DDX24, AQP5, ATP5MG, UBE2J1, RDH10, H2AZ2, PPA1, GPR15LG, COX7A2, WNT5A, HNRNPU, NREP, VWF, CRTAP, ROCK2, FBN1, EMB, DCUN1D1, FLNB, ATP6V1G1, CLEC14A, SH3KBP1, LBR, RAD21, SPRR3, SEC61G, HLA-F, GNG11, DYNLRB1, MMP9, LHFPL6, HLA-DRA, RPS27L, UGCG, CDKN1B, COL10A1, ZNF706, NAP1L1, HSPE1, TMPO, SLC38A2, VKORC1, TUBA1A, EPB41L4A, LTB, ITGB5, FAM3D, CRIP2, DSP, PPP1R2, UXT, OSTC, MAP1B, KLF10, RUNX3, IGSF9, WDR83OS, NTM, KRT13, AHCY, TUBA1B, CTR9, ZNHIT1, FGFR1OP2, CLDN5, CENPE, GPSM3, LEPROTL1, AP1S2, NDUFB9, UBE2S, DNPH1, CBX4, CCAR1, FAS, PTPRA, RPS24, IKZF1, CCL4, SMAP2, ZMYND8, TNFAIP3, SEC11C, RYBP, A2M, PRCP, WARS1, OAT, LAMC2, PLXNB2, EIF5, MPZL2, LACTB, C11orf58, SELENOS, DMBT1, MYO10, TXNIP, YWHAZ, GREM1, RHOG, DIPK2B, SAMSN1, IL4I1, H1-0, RPS16, CTSH, TPR, SMC2, RACK1, KMT2E, ARHGDIB, HMOX1, THBD, ITGB1, PPT1, UBE2B, IFRD1, C1R, TIPARP, PPP2R5C, PLVAP, PTAFR, ACTR2, MITF, DNAJB6, CSRNP1, CD8A, TCN1, CTSB, RAB13, BNIP3, MT-CYB, MS4A6A, STATH, TTLL7, OPTN, VCAN, GINM1, MLLT6, AZIN1, OST4, NIBAN2, SYNGR2, LST1, KCTD12, WWTR1, HMGA1, RAB32, STOM, RTN4, WASF2, CANX, SF3B1, REXO2, GNA15, GGT5, CKLF, TCEA1, ITGB4, LIPA, PLXNC1, SERF2, MGLL, NCOR2, HYAL2, TCP1, SPOCK2, CEP55, SEPTIN10, BIRC5, TMEM50A, PTGES3, LSP1, RPS3A, CLNK, CD37, BIRC3, SEPTIN6, SH3BGRL3, FILIP1L, AKR1A1, DSC2, SLC31A2, RHOJ, RPL7, SLC25A37, GCSAML, CWC15, ANKRD12, ACVRL1, ACTN1, DUSP16, TJP1, S100A11, HSPA1B, CCT3, EPAS1, CRBN, COX8A, FBLN2, CXCL9, MEF2C, FTH1, VDAC2, ZC3H12A, S100A4, PROM1, PPP1R14B, FER, HEXB, PPDPF, NUCLEOLIN, ZBTB38, ATP2B1, SOX4, HNRNPK, ALDH2, CHMP2B, RPL23A, NPEPPS, NFIX, DIPK2A, RHOH, RAB27B, F2R, PA2G4, OCIAD1, APBB1IP, SEC31A, RABAC1, ARHGAP29, ATP5MK, PDE4D, PECAM1, SERPINE1, CMA1, RNF130, RAB11A, LAP3, GJB3, TNIP1, SFRP2, RPS27A, COX6C, VDAC1, PLPP2, SKIL, KLF13, TNC, CELF2, PLXDC2, SIVA1, MEF2D, LMO2, PTPRE, RPS29, GBP5, IDS, SLC3A2, SEL1L, UBXN4, FIS1, CYBA, PSME1, IGFBP3, DNMT1, CD84, ZC3HAV1, CTSG, HLA-E, VEGFA, DAD1, FYN, HNRNPR, PSIP1, CDC42, SLC38A1, PRPF40A, DUSP6, REX1BD, HSPA4, RGS2, SP110, S100A16, SEM1, LARP7, ANP32B, LAMA4, TNFAIP6, RPL22L1, RPL29, COMMD6, FAM133B, PLK2, GNAS, UPK1B, PSMC4, MMRN2, FBXW7, PLAC8, H3-3B, SLC43A3, TPM2, C1QA, PTPRZ1, NDUFS8, EIF3A, SON, FCGR3A, CNDP2, PRKACB, JAK1, RBMX, BRD2, NBL1, MAP4K4, XBP1, UQCRH, TGIF1, LY6E, ATF5, DPYSL3, MGST2, OAZ1, DYNLL1, IER5, MYCT1, SPINT2, ROCK1, MT-ND4, ATF4, LAMP3, EFNB1, CSF1R, MTIF3, HOOK2, BOLA2B, TNFAIP2, SEPTIN11, VWA5A, RND3, IFITM2, CHD3, STK17B, CPNE3, RAB5C, RTF1, UBE2H, CYC1, HSPH1, MARCHF1, PALLD, ELOVL1, G0S2, C5AR1, CNRIP1, TCEAL4, BTG3, ZC3H15, MAPRE1, BANF1, MZT2B, CEBPG, MNDA, LPCAT2, PAIP2, H2BC5, FRMD4B, IGFBP5, SLC18A2, EIF5B, CCL3, FHL3, IFI44L, CTNNBL1, PEA15, MAGED2, SPTBN1, DSG3, BAIAP2L1, DUT, EFNA1, RBPJ, SLC7A7, GPC1, COPS9, MYLK, PDLIM7, WDR1, RALGPS2, LIMS1, SPECC1, LAIR2, DNAJC15, COL6A3, HAPSTR1, POLR2B, CCDC80, M6PR, CLIC4, PCDH17, ATP6AP1, SREBF1, MIF, CD96, TANK, TENT5A, SNRPD3, TMEM258, CYLD, ISLR, COL3A1, FOXP1, ANAPC11, FRG1, CXCR4, KRT6A, MMP1, INSIG1, ZG16B, TFEC, KRT8, SUCLG1, TMEM154, DST, FCER1G, APP, ASS1, MGP, FOS, YME1L1, RSU1, TPSD1, KRT18, CHD2, MT-ND1, RPL3, MX1, PRDX5, ADGRL4, NDRG2, MTUS1, PSAP, ICAM2, CAPZB, SOD3, ROBO4, FBXO32, TMBIM1, ASPN, YWHAH, RPS8, CSF2RA, XIAP, USP1, C1S, BRI3, TYROBP, BCAP29, EIF4G2, JUP, PYCARD, RPL35A, RPL15, STK38L, ADGRE2, HLA-A, GSTP1, NASP, TFRC, ST13, USP15, GNG2, BCL2L1, RPS2, SLC44A1, LUZP1, ARFGAP3, SDC1, PPP1R15A, AKR1C1, RTKN2, OLR1, HBP1, OAS1, GLTP, ACAP2, NR4A2, NFIB, CLDN4, LPP, HSP90B1, HOOK3, SLC26A2, EVL, RPS7, SLC11A1, GJB2, BTK, IFI6, MKI67, NPDC1, SMAP1, POLR2L, PKP3, SWAP70, CNN3, FLOT1, MYC, CTSC, EZH2, AHNAK2, SKAP2, STMP1, AKR1C2, TMPRSS11D, FAM111A, CENPF, ITM2A, OVOL1, PHF14, DHCR24, TGM2, GABARAPL2, TIGIT, ARL6IP5, CFLAR, TUFT1, TNRC6B, WDFY4, DDAH2, ZNF217, CTHRC1, ZNF106, ERRFI1, HINT1, ERO1A, RANBP2, ATP5MC3, IL1RN, IGFBP7, SNX3, GUSB, ITPRIPL2, ATP6V1B2, CEP350, ARPC4, PEBP1, TMEM59, ARID5B, AEBP1, YWHAE, LTBP1, PRELID1, TMOD3, FCGR1A, CXCL10, BID, RALA, PKP4, PRF1, CCR1, OTUB1, SERPINB5, SLPI, GOLM1, ATP5MF, MAP2K3, CXCL17, LTBR, TKT, ATAD2, SRI, RPL27A, CD81, TRA2B, KDELR2, FGL2, NFIC, IL33R, LIMD2, TRIP11, SPCS2, HNRNPL, ERG, RPL13A, DAPL1, SELE, EGFL7, RNF7, PRP4K, RDX, LDHB, CAV1, GNAI2, WTAP, ARF6, PER1, RPS14, SYTL2, HMGB2, SNRNP27, TSC22D1, RGCC, GLA, PTPN1, MYO1C, FOXP3, EMP3, IL1R2, CD69, BAZ1B, DAB2, ARHGAP18, AQP3, MRPS6, SRP14, HCST, LITAF, BMP1, EIF2S2, PRSS22, S100A13, LTF, CALM1, CTSK, PSMD8, GOLGA2, TMC5, LGALS9, FCRL5, RPL8, MALL, MRFAP1, NUB1, CTTNBP2, HPGDS, TMEM176B, KRT5, FBL, COL1A2, NIBAN1, TMEM255B, RPS27, FKBP3, MT-CO1, PRR4, RNF145, IL6ST, HTRA1, IER3, NEDD9, SAA1, ACP5, UBE2D3, ISG15, ARL4A, H1-3, TSHZ2, CST3, ELAPOR1, HSPG2, SCGB3A1, STK4, RPS6, CTSA, EEF1A1, ACTR3, DNAJC3, LAPTM5, RPS15, CPM, SUN2, LRP1, HIPK2, IL2RA, WIPF1, ARHGEF6, PRDM2, CD48, DNAJC19, C3, MS4A7, RPS23, ACTG1, PTPN12, S100B, LPIN1, MARCKS, EMP2, SAMD9L, RCN1, EHD2, GATA2, TNFAIP8, FKBP11, RASSF9, LXN, SYTL3, UBE2L6, ADAMTS2, LPAR6, HDLBP, TNFRSF9, PSMB9, CTNNB1, FOXO1, PDLIM5, ERLEC1, SACK1A, ANXA6, LMNA, COL12A1, FOSB, MIER1, SPCS3, RAB27A, PTGS2, PHF3, PRPF38B, GAPDH, RPL7A, THY1, PGK1, PRDM1, DDX18, CLEC5A, TMEM176A, TSPYL2, TMEM79, PGD, GSPT1, NSA2, NFKBIZ, PDZK1IP1, CREG1, PTN, CD27, SERTAD3, RPL21, S100A9, U2SURP, AHR, RBM17, MAF, HECA, IFIT1, SLIRP, CKB, RPS15A, SERPINF1, FOSL2, CACYBP, SNRPD2, PERP, RPS13, SGK1, NENF, SDC4, CFAP97, ZBTB1, SARAF, CAP1, CCDC69, NCOA4, IL3RA, RPL37A, CYBB, SVIP, KRT14, CCNL1, H1-10, ARHGAP25, SERPINH1, TXNRD1, FKBP1A, GOLGA8A, APOE, PUM3, SPINK5, COX6A1, HEXIM1, PRAF2, NFKB1, TK1, VAMP8, CMTM3, CEBPB, PRRX1, GZMA, PRPF6, SEC14L1, CD2AP, YBX1, SSR1, SMIM14, TSC22D2, PLAU, ATOX1, EPSTI1, PDE4B, QSOX1, ANKRD22, HCLS1, CD59, CCND1, DDX3Y, TRIB1, DUSP2, IRF6, VPS35, SMC4, GPR183, ENO1, PALMD, PAK1, CPNE5, DUSP4, DEK, APOBEC3C, CTSD, HLA-DQB2, PLEKHB2, SDCBP, S100A6, SERPINB2, HES1, SPRR2A, SERTAD1, NCOA3, ATP5F1E, CLPTM1L, SERPINB9, MMP7, PDLIM4, A2ML1, SAT1, COL6A1, UCHL1, LILRB1, FAU, ITSN2, LGALS7, CCL3L1, HMGB1, ATP6V1F, NET1, MFGE8, RPLP1, SERBP1, ARL5B, STK17A, YWHAG, NME1, NDUFA1, VCL, DDR1, PON2, PDIA4, THBS1, SIX4, ARRDC3, ACAP1, TRIM29, S100A8, LILRB2, ELOVL5, RAMP3, P2RX1, AKAP5, COL5A2, RPS4X, NUPR1, YBX3, TXN, KDM6B, PLXDC1, USP8, ANKRD10, CAVIN3, MXD1, PLP2, EIF6, MUC1, RHOB, RPS21, GOLGB1, TOP2A, ACTA2, HLA-DMB, ZBTB43, DUSP1, GRINA, CD53, FSCN1, GPR65, THOC2, ZMIZ1, FOLR1, CHURC1, CASP4, LAG3, ETS2, RPL5, CLTB, FYB1, GSN, MEF2A, SPTAN1, CHMP4B, SNX10, NOP56, HSPD1, SIRPA, NUFIP2, MICOS13, GATA3, OGFRL1, H1-4, SREK1IP1, IL13RA1, SMYD3, REL, LAMA5, RPL27, PTMA, CHD1, HNRNPUL1, CD3E, GIMAP7, DNAJC1, PDE4A, TCEAL9, GLO1, PTPN6, PTPRC, IGSF6, UBTF, CPNE1, PTEN, IGF2BP2, NTS, RPL4, MT-ND3, ODC1, SVIL, RPS9, MALT1, APOL2, TMED3, SORBS2, IFI27, SYF2, ARB2A, IL2RG, HDC, MLF2, CCN2, RPL26, GLUD1, FXYD3, UQCRC1, KANK2, RAB10, MMP11, SCNN1A, CTNNA1, POU2F2, CAVIN1, CD7, UPP1, IFITM3, EGR1, CD44, NDUFB4, RPL22, RGS1, MLPH, HTRA3, RNASET2, SLA, EZR, CALML3, CARD16, SYAP1, CD14, TNFRSF1A, GPI, EEF1B2, H2AC8, RPL41, LGALS3, HSPA8, SH3BGRL, KMT2A, EFNB2, TSPO, CCDC85B, DPYSL2, MYL12B, FNBP1, FOXC1, WNT7B, COX6B1, VWA1, CYYR1, CD2, RPL36, TBL1XR1, RPL11, GPNMB, CA2, SLAMF8, PTTG1, RFLNB, CXCL8, RBBP6, KDR, SERPINE2, ANTXR1, SPINT1, PIM2, RPL31, ITGB8, CARHSP1, ANXA3, OAF, CCL5, G3BP2, RAI14, ZNF639, SUB1, EPC1, ACSL4, RBFOX2, ISG20, RPL18A, PLXND1, SLAMF7, ITGAX, ITGA1, S100A1, TCEAL3, SLC12A2, HBEGF, TAPBP, PLIN2, CCR7, SLK, METAP2, KLF5, MIEN1, TRMT112, GPX4, RPL32, HLA-DQB1, CTLA4, COL5A1, PPL, TMEM160, ENTPD1, PSMD2, ELL2, PLSCR1, DYNC1I2, RAC2, LSR, KRT6B, CCN1, CRIM1, BASP1, CD74, TNFSF10, WAC, KRT17, BCL11B, FTL, EIF1, H2AJ, CLEC2B, TPM4, PLS3, TNFRSF1B, PARP4, GNG12, S100A14, SQSTM1, LMAN1, MRPL51, POLR2A, OLFML2B, TUBA1C, PRMT2, MARCKSL1, SOCS3, TECR, PHB2, FEZ2, CMIP, B2M, CCDC50, CORO1A, PLD3, ASAH1, SHOC2, ZNF750, AMD1, SF1, HEBP2, CSKMT, PITX1, COX7B, LDB2, PAK2, NOTCH3, UGP2, SERPINB6, SFRP4, HSP90AA1, ZFP36L2, DIO2, SLCO2A1, PTOV1, CHORDC1, IGFBP4, MXRA5, CST7, PHLDA2, NUP62, AKIRIN2, NSD3, S100A7, CLK1, BBLN, THBS2, SMC3, COL7A1, FAM114A1, RPL6, MDK, BTG1, GNLY, PHLDA1, TMEM204, ADM, NMT2, MMP2, BCL2A1, ZC3H13, DHRS7, GM2A, PDP1, ATP5ME, CD34, COX7C, GABARAPL1, RPL36AL, PMEPA1, ITGA5, TAOK3, FPR1, ARPC3, KIF20B, BGN, TMSB4X, GBP2, CAPNS1, NDUFB11, CHMP1B, DLGAP5, PLEK, ECM1, CALD1, SLC2A1, PMP22, TIMP2, ALCAM, SURF4, C1QC, KLHL24, LAMA3, RPS28, CLU, MTDH, F11R, PDCL3, PTPN7, SATB1, WSB1, CKAP2, COTL1, ELF1, FXR1, RPS5, SPTY2D1, CDH11, ECSCR, PTGER4, ZBTB20, SRRM1, SSB, ANAPC16, ITIH5, USP12, BLVRB, TBCB, DCN, MAFB, ATP6AP2, ACKR1, FMNL1, UPF2, ELF2, CAPN1, ATP1B3, RESF1, DYNLT1, AZGP1, STAT1, LAMB3, RPL28, ERH, TPX2, PSMB1, CAMSAP2, TNF, RALY, GARRE1, ITGA2, HNRNPA2B1, GBP4, ZFAND2A, IL32, UBE2E2, COL4A2, ATN1, CD79A, ARID4B, SLC50A1, CD3G, RPS19, DUSP10, SPON2, VSIG4, RARRES1, MRPS18B, RGS13, TAX1BP3, MESD, TACC1, EID1, FAP, TCEAL8, RAP1A, IL10RA, VIM, MAL2, NAP1L4, LYL1, MORF4L1, IFNG, UBE2C, LAMB1, PSENEN, TGFBR2, MFAP2, DUSP5, LBH, ZFP36L1, RNF19A, RALB, AGR2, NPM1, CD86, MACF1, GPX2, PIK3R1, EPHA2, RBPMS, RPL39, P2RY13, PDCD5, INTS6, H4C3, B3GNT5, DYNC1LI2, LAMTOR4, PKM, ATP11B, NAAA, RAP2B, HS3ST1, BUB3, ADGRF5, MYO1B, ACBD3, RGS10, SLC2A3, PPM1G, GLS, MRPL33, EHD4, PLPP3, MUC5B, NINJ1, SYNPO, COXFA4L3, SPARCL1, ASAP1, RHEX, DERL3, MYL12A, SPATS2L, EML4, FADS2, CCDC88A, KLK10, ESRP1, ST8SIA6, HPGD, PGM2L1, GRB10, NCF2, SNRPB2, ELOC, TPI1, ESAM, UBC, RPS26, PDIA3, TPM1, NFKBIA, CTTNBP2NL, MS4A1, MACROH2A1, SPRR1A, EIF4A2, NOTCH4, CD248, ASPH, CALU, NECTIN4, PRH2, CTSL, C1orf162, TTC1, CLDN7, SOX2, PODXL, HNRNPC, MT-CO3, KDM2A, DUSP23, NUCKS1, RNF213, ADGRG1, SLC25A6, ATP6V0E1, HSPA1A, IRF2BP2, FRMD6, MT-ATP6, SH3GLB1, DNAJA1, LY6K, HAVCR2, NUSAP1, ATP5PD, GOLGA4, NKG7, FCHO2, COL6A2, CFH, TXNDC17, CLIC1, SHTN1, LGALS1, MED13, ATP5MJ, PIP4K2A, TNFRSF4, ECH1, GADD45G, GLUL, CCND2, IGFBP2, CD46, ANKRD36C, PLEC, ANGPT2, ABCG1, SMAD1, ENG, APCDD1, NDRG1, HSPA5, AHSA1, IRF1, PLEKHO1, PI3, SCARB2, HLA-DQA1, EMILIN2, IKZF2, GLIPR2, ICOS, GRN, FBLN1, TPSB2, HILPDA, CSDE1, PPP2CA, HEG1, CAPN2, KLF6, DTX2, S100A10, PRKCB, RPL38, CNTRL, CAVIN2, C12orf57, CYB5R3, OSCAR, HLA-DPB1, KLF4, DNAJC9, CAMK2N1, OGT, PIGR, CLEC7A, CALCRL, EIF3K, FBP1, MT1E, YWHAB, PLAAT4, VSIR, TM4SF1, IQGAP2, JCHAIN, PTPRB, GIMAP4, PPFIBP1, NOL8, RPSA, CD151, MT1X, F3, YEATS2, RAB11FIP1, CPE, MGAT1, NARS1, CXCL14, STING1, CKAP5, FDCSP, ARL4C, NR3C1, VPS13C, PREX1, PGF, JUNB, HS6ST1, SNRPF, GDI2, RPL35, SPRR2D, ELK3, SYK, FSTL1, ROMO1, SLC25A3, PLA2G7, CUTA, MX2, SFN, SET, SYNE2, CDH5, SPRY1, DDT, CAPG, MMP12, ARHGAP15, LCN2, CPVL, MCFD2, PRDX6, CD68, BATF, TENT5C, CBX3, SERPINB1, SRGN, GNG5, MT2A, NAA38, SAP18, NOP58, HSPB1, PTBP1, PYURF, RPL10A, PRXL2A, SPP1, IFITM1, DDX17, EFEMP2, RPLP0, FERMT3, PRRG4, MYADM, GADD45B, TIMP1, RGS18, TM4SF18, EIF5AL1, KRT16, SPARC, MRPL12, CLEC2D, NCOA7, UBB, KIF2A, HERPUD1, CALM2, GTSE1, IFI16, MT-ND5, PARVA, LYPD3, IFIT3, PTPN22, KDELR1, COL4A1, CD52, ZFP36, CXCL16, PPIF, CCDC137, KRT15, PNRC1, CLSTN1, PTHLH, CD82, OSBPL8, ATP6V0D1, RARRES2, RAC1, NOP53, ADIRF, RBM39, TPM3, TMEM123, RFC1, DDIT4, FKBP10, PKIB, LCP1, MBNL1, HMGN2, PSMA7, CFL1, ATP6V0B, RPL18, SNX9, DEDD2, SEPTIN7, MANF, RUNX1, ADAP2, NSMCE1, RPL12, SMC6, TMBIM6, ENO2, POSTN, TAGLN, MIA, OLFML3, GPBP1, ARPC2, STAT3, GNS, ITGA6, HLA-C, CPEB4, RPS12, MLEC, SOX18, NDUFA12, MOB1A, MAP1LC3B, CMTM6, MKNK2, DDR2, LAD1, PXDN, STC1, HLA-DPA1, HLA-DRB1, MCTP1, PLEKHA5, PDPN, PARL, ERBB3, FXYD5, CDKN1A, ICAM1, BPIFB1, CSTB, NICOL1, RPL23, SMCHD1, H1-2, CALB2, EVI2B, RAB25, GLIPR1, FUS, WNK1, LYZ, STARD7, BANK1, NSRP1, CD63, USP53, PPIA, CYRIB, COX5B, RPL30, EDN1, TMSB10, RASA2, MIS18BP1, CEACAM6, MYH9, ACTL6A, RNASE1, DCXR, SLC31A1, ADAM12, EBAG9, SLFN5, ZEB1, CXCL2, SOD2, STAM, CRISPLD2, CD93, PTPRF, CCL4L2, GUK1, CXCL1, ATP5F1D, INSR, RRBP1, FERMT1, ATF3, ADAM15, DIAPH1, FAM177A1, PTTG1IP, RPL14, GNPTAB, LDHA, PNPLA2, PLIN3, IQGAP1, DDX5, TBC1D4, GBP1, LOXL2, SLC15A3, COXFA4, TCF25, PFDN5, VASP, RAB31, AQP1, TGFBI, CYTIP, POMP, GPX1, STMN1, CADM1, MS4A2, VMP1, APOL1, FKBP2, SDF2L1, RPL24, ACTB, EHF, NUAK1, ALYREF, JUN, SELENOK, HP1BP3, DNAJB9, ARL6IP1, C19orf33, HLA-DMA, SLC43A2, S100A2, TPT1, CCL28, ATP5PO, TYMP, MMP14, CHN1, LGALS3BP, RPL37, FERMT2, RBP1, TSC22D3, MFSD1, AIF1, SMARCA5, TMEM40, PHF20, GMFG, DSE, PTGS1, RORA, COMT, UCP2, ZC3H12D, MYL9, WFDC2, CAV2, MT1F, GPRC5A, ITK, CRACR2B, ARHGAP1, ARPC5, RAN, PLCB1, PRDX1, EIF4A3, YTHDC1, DKK3, MAFF, MT-ND2, ATP2A3, MAOB, MXRA8, ITM2C, LAPTM4A, LGALS2, DAAM1, TGFB1, RHOBTB3, LEO1, TRA2A, COL15A1, ATP5PF, ARHGEF1, DMKN, SCD, ATP5MC1, ADGRE5, EMP1, ATG3, GLRX, PARK7, ZEB2, FN1, TESPA1, ACTN4, EMCN, C11orf96, CDC42SE2, ZYX, PCOLCE, SPI1, LYN, RPL13, NDUFA3

Column: mmc3.xlsx-Sheet1-Unnamed_0
Genes (775): SPATS2L, ENO1, THRAP3, H2AC12, ICOS, ZC3HAV1, MT-ND5, DCTN3, KRT5, RPS12, VRK1, UBL5, TPM4, DECR1, ZCRB1, BATF, PARK7, LSM2, CEP55, RPL36, NDUFB9, VIM, CKS2, SPOCK2, TK1, RPA3, TMOD3, RPL36AL, GNG5, MIS18BP1, NUF2, SELENOW, CCNB1, H2BC9, RYBP, EIF5B, NCAPG, MYADM, TPX2, CCL5, TPM3, HSPA1A, SRRM1, MTDH, COTL1, POLR2L, NDUFA1, CD52, RPL7, RBM42, SUMO2, CCL4, CXCL13, NKG7, GLO1, FAM107B, HMGB3, CREM, BBLN, IFNG, NDUFB10, IDS, CD44, PMAIP1, TCF25, S100A4, H2AZ1, DNAJB1, TBCA, PPIB, CD8A, LITAF, PFDN1, WDR1, ADGRE5, SUCLG1, PSMD8, RRM2, MT1X, RWDD1, ABCF1, FRG1, HMGN2, RPL22, VPS29, COX7A2, SGO1, GAPDH, H4C2, SUB1, PSMB3, IK, NUCB2, ANP32A, SVIP, BLOC1S1, RSRC2, NDUFA11, PHF11, TXN, RPL21, SIVA1, GNLY, PSMD14, DNPH1, TNFRSF18, RECQL, FAM111A, SPDL1, H4C3, RPS23, GUK1, MED4, SLF1, SELENOK, SRSF10, FBXO5, ARPC4, RBM3, PRF1, ZFAND5, SRPK1, ARL4C, METAP2, CAST, SNRPB, NUSAP1, TMEM106C, C11orf58, HSPA1B, ATP5PF, DTYMK, CDV3, SNW1, TIGIT, APOBEC3C, SPC25, RBPJ, H2AZ2, BIRC5, SLC25A5, PPDPF, THOC7, PSMA1, RPL12, ZFP36, RPL11, GNAI2, HELLS, ERLEC1, TMA7, MAF, NCOR2, PRPF40A, NDUFAF3, KIF2C, PRELID1, PFN1, RTF1, PRPF6, JUN, DUSP4, POLD3, DSTN, BANF1, PCLAF, RFC1, C19orf53, SAT1, CDKN3, DDX18, IFI27L2, PDAP1, TFRC, PIN1, ASPM, HSBP1, PUM3, NDUFA13, RPS13, SF3B2, RPL5, RPL31, DENR, MACROH2A1, RAD21, CCL4L2, SEPTIN6, DYNC1I2, GRB2, CYTIP, ATP1B3, RPS26, COX7B, RPL8, SNX9, MT-ATP8, CENPW, CKAP2L, JPT1, ATAD5, MT-ND3, DBI, ZMAT2, AURKA, RALBP1, KIF2A, HERPUD1, TAX1BP1, MRPS21, HMGN1, GZMH, PHF20L1, GIMAP7, CD99, ACAP2, PSME2, CKS1B, CBX1, TUBA1B, GBP1, RSRC1, HSPE1, GSTO1, IL2RA, SMARCA5, RPLP0, CLTA, SRSF3, TMCO1, ATP5PD, CLIC1, POMP, CARHSP1, TXN2, YWHAE, USP8, NDUFB4, ANAPC11, RPS19, ABRACL, ATP5IF1, PEBP1, TUBA4A, PTMA, H2BC21, JUND, PAK2, RPS2, COXFA4, NOP58, ROMO1, PCM1, EZH2, ACTG1, PSMA4, LSM4, HLA-DRB1, NDUFA6, DDX21, ATP5F1B, MT-ND4, IFI27, ARPC5, UQCRH, S100A6, HNRNPA3, ABCC5, PCNA, CDK1, NR4A2, UBTF, COX5B, TMSB4X, PHPT1, SNRPE, POLR2J, ATAD2, RAB11FIP1, NICOL1, NUCLEOLIN, SPCS1, UQCR10, UQCRB, ZRANB2, BARD1, ZC3H12D, RPL34, AHI1, DNAJC8, UQCRC1, SELENOS, CEP57, AHR, WBP4, WASF2, RGS1, RPL24, H1-4, COX6A1, CCNA2, MT-ND6, RPL18, YEATS4, CTLA4, COPS9, RPS5, NHP2, TUBB, NCAPH, GADD45GIP1, COMMD6, PDIA6, PSMA7, UBC, SFN, SET, RPL32, NOL8, DNAJC15, RPS15, FAM111B, EIF2S2, SON, LBR, SRSF11, AIMP1, GADD45A, RTRAF, CALM1, BUB3, LGALS1, UBE2C, ARID5B, BUB1B, MT-ND4L, NUCKS1, SNRPF, USP16, MKI67, CWF19L2, S100A2, RRM1, ANP32E, APRT, CYBA, CENPX, HLA-A, TPT1, RPS18, ATP5PO, NAP1L4, AFG3L2, NPM1, EPSTI1, PSMC1, ATP5PB, RPS6, SNRPG, FOSB, KRT14, DLGAP5, REL, ARPC5L, CEP350, MRPL33, MITD1, ZBTB38, ATP5F1D, MRPS18B, IFI35, PKM, RPS15A, RPL27A, SF3B6, COX4I1, TIMM8B, ANXA1, DNAJC1, STAM, PRDX2, AKAP5, RNF145, NDUFS6, HSPA5, RPL19, MIEN1, EEF1A1, ARL6IP1, DNAJC21, PABPC1, CHCHD2, TUBB4B, FXYD5, PARP1, KRT10, NDUFA3, PSIP1, PSMB6, PDIA3, SUPT16H, TMSB10, CLEC2B, CENPM, BOLA3, CD3G, MYL6, UCP2, RAC2, TRIR, CALM3, H1-3, MORF4L1, HMMR, RGS10, HNRNPK, RPL23A, TIMM10, CLSPN, DNMT1, PFDN4, RBMX, COX8A, NDUFB1, PTTG1, PDCD5, EID1, ELOB, FABP5, RPLP1, SSRP1, MYL12A, EDF1, DYNLL1, NSA2, DNAJA1, HSP90B1, CD96, GZMB, H1-5, HMGB1, XRCC1, UBXN4, CBX5, ARHGDIB, DDX39A, PSMG2, CWC15, MT-ATP6, PLIN2, TTK, NDUFC1, PRKRIP1, CENPK, SMC2, NUDT1, CD2, SNRPB2, C12orf57, SNU13, HSPD1, RAD51AP1, SMC4, GMNN, H3C2, RANBP1, LPAR6, CD3D, LAIR2, STK17B, SNRNP27, KIF11, HADHA, SERPINB1, FOXO1, GPX4, NAMPT, TBC1D4, TMEM160, CDC5L, DEDD2, KIF5B, U2SURP, CDCA8, H1-10, ENY2, MRPL41, YBX1, GZMA, KIF15, BTG3, RPL13A, CKAP2, LSM5, SSB, TACC3, SH3KBP1, ZCCHC10, NAP1L1, YWHAB, SRP14, RNASEH2B, LYRM2, CKLF, IFI16, KPNA2, OPTN, NDC80, PPP1R15A, CORO1A, SNRPD1, PSMD7, HLA-DPA1, ESCO2, ATP5MK, PSMC3, MRPL57, NEDD8, RPL14, LSM3, RPS27, H2AC14, DCXR, TYMS, CFAP97, SNRPC, RDX, SERF2, TNFAIP3, HIRIP3, DUSP16, COX5A, SLC7A5, TALDO1, RPLP2, DNAJC9, TXNDC17, MT-ND1, TNFRSF4, OST4, UQCR11, RALY, SOD1, LDHB, SGO2, SF3B5, IFT25, NDUFB2, H2AC20, NME1, ILF3, CCDC167, COX20, HMGXB4, EMP3, PRP4K, LAG3, TMEM258, VDAC1, DBF4, TMPO, HMGN3, ALOX5AP, CBX3, CENPU, ITSN2, UPF2, FKBP1A, C12orf75, SEPTIN7, ATP5MC2, TBCB, HSPH1, STMP1, PSMB9, SH3BGRL3, YWHAH, AP2B1, HSP90AB1, USP1, NDUFA10, HNRNPD, CD74, ATN1, PPP1CA, MRPL51, EIF3I, CXCR4, NAA38, GTSE1, CALM2, ERH, CEP295, IL32, KRT6A, CSNK2B, SNRPD2, GMFG, HINT1, RBM8A, MT-CO1, CD4, PSME1, MT-CYB, ZFP36L2, FAM133B, NACA, KTN1, PPA1, SMAP2, CCT6A, NDUFA2, HSP90AA1, SKA2, CDC20, TANK, ANXA5, RPL6, LSM7, MESD, LARP7, TOP2A, KIF20B, C21orf58, SOX4, RPS3A, S100A10, FXYD3, AURKB, LTB, HNRNPR, NDUFA12, RBM17, LUC7L3, GUSB, H2BC15, PHF19, SLIRP, GSTP1, RAN, ID2, NDUFB7, MZT2B, RPL37, ANAPC16, PA2G4, MT2A, OAZ1, PBK, MT-CO3, SLTM, HSPB1, NUP62, NOP10, RORA, RPL28, KRT17, MCL1, RPS3, ACTB, PRR11, WDR83OS, HMGB2, RPS28, ARPC2, MZT2A, TSC22D3, DDX46, HEBP2, HP1BP3, XRCC5, NDUFB6, PPM1G, BAG3, LRRFIP1, RPS27L, HJURP, PIM2, NMT1, BIRC3, RAC1, ATP5F1E, PCBP1, SUZ12, ATP5MJ, MRPL52, ARHGAP15, AP2S1, MRPL20, RPL41, MT-CO2, SMC3, PSME3IP1, ZC3H15, SYF2, HLA-DRA, RPS16, CCL3, PRDM1, CENPE, TTC1, ZDHHC12, CNTRL, SRSF4, RPL35, TGFB1, ATP5ME, RPL26L1, BAZ1B, RBX1, COX7C, STMN1, UTP11, SSBP1, HDIP1, EIF3J, SNRPD3, SERBP1, SLC25A6, PBXIP1, EIF3A, MT-ND2, FOXP3, MYL12B, PPIG, UQCRQ, NIFK, ANP32B, CENPF, ARPC3, EIF5A, CACYBP, LAMTOR2, NOL7, BRD7, MTIF3, UXT, EIF3K, TPI1, ATP5F1A, MT1E, NSRP1, KRT16, CENPC, HNRNPM, COX17, RSBN1L, CKAP5, PSMB8, MIER1, SH2D1A, TPR, COX6C, ATP5MC3, SEM1, KNL1, ATP5MG, TCEA1, RPSA, LY6E, FKBP3, COX6B1, ATP5MF, YPEL5, LGALS3, RPL15, RPS25, NDUFB11, H1-2, DUT, KIF22, NDUFS5, CCDC34, DEK, SNX6
